Paper: PMC12721125 (part 71 of 164)
Source: Rummagene, which extracts columns of genes from supplementary tables. Genes are given as human symbols even where the study used another organism, and not in the table's order.

Column: peerj-13-20467-s006.xlsx-c5_go_v2023_2_Hs_symbols-Unnamed_191
Genes (875): CDC5L, PLA1A, POLR3B, ZFYVE19, PAX2, POMGNT1, GRM4, RORB, CTAGE9, MRNIP, SHH, CATSPER2, UBE2B, GLRX5, CENPE, NKX6-1, NLE1, LIMA1, TEX11, MAP6, SKP1, DXO, NFKBIZ, SYT9, PLAG1, ST3GAL4, GJC1, F12, MCL1, ZUP1, TACR1, WDR41, WDR91, GAL, RAB11FIP2, PIK3R2, SMARCC2, STK3, PML, RGP1, OBI1, LIG4, NPTX1, DTNBP1, LAMB1, ATP8A1, CD3E, OAZ2, FOXL2, VAMP7, TBXT, HCK, CRYAB, FXR2, PTGFR, MALT1, PDE3B, SLC5A4, CYBRD1, BAG3, MYADM, FCGR2B, STIMATE, MTREX, TMC2, CD36, MMP12, SORT1, PFDN2, KASH5, JAK2, DDT, KHK, LGALS3, NKIRAS2, TJP1, PRKCG, DDRGK1, LMOD3, COBLL1, CAPZA2, TTC5, DNA2, PLAAT3, TNFAIP3, TRMT1L, KCNE1, MPST, CLOCK, INHBA, SEC16A, STC1, LDB1, TBC1D13, FGF1, LRRC10, CDC14A, PHB1, GPER1, KREMEN1, IL12B, CD28, CLDN5, PIK3C3, EYA1, MYORG, MEGF11, GRIPAP1, LILRB1, HCN1, ATP4A, NCAPG2, NOC2L, NFATC4, CHRNA7, CHMP4C, ST8SIA3, CFP, WFS1, NR2F2, MXRA8, WNT7A, MNDA, RSAD2, PKN3, CASQ1, PI16, MUC1, NXT1, TAMALIN, PRR5, PARD3, MPL, CFAP20, CSF1R, INSIG1, SYNGR2, FOXG1, SMARCA5, ITGB6, PLA2G4A, QSOX1, IGF2BP1, CCNA1, POLG2, GSK3A, GRIN3B, GLRA1, DCUN1D1, FBXL5, CEACAM1, ROCK1, EPHA6, HLA-F, MOK, WASF3, MBD5, MATN2, FFAR3, CDC42EP4, CEP250, SYT10, OSR1, UGT2A3, CRK, CD300A, SLC4A7, CACNG7, KCNA5, PCDHA6, FOXC1, EIF3E, PRKCE, UQCRC1, MCM5, CYC1, PNLIPRP2, ZNF296, PMF1, CST7, RBM4, SYNDIG1, HNRNPU, POGLUT1, CORIN, KIF2A, ZMYND11, OTUD3, RIPK1, DTX3L, NECTIN1, SOCS5, MRE11, FGF19, CETN2, LYN, PRLH, PICK1, PPM1A, CBL, CCL1, ZNF385A, RAB34, SLC22A3, BCO2, TIGAR, MGARP, TESC, PRKRA, DUOX1, LRFN5, DBP, BCKDHB, GATA2, RAC2, SMYD3, NDUFS7, ESR1, RAB17, NRP1, UFSP2, ROPN1B, ESYT3, INF2, CLIC2, RAC3, VEGFC, MME, MYD88, CAP1, MSC, SH2D3A, GLI3, TPPP2, EPHA4, CDK1, ITGA5, CARD16, ITSN1, IRAK1, COLEC12, PCIF1, DNAH17, GJB5, HSPA8, TMOD2, EDN2, PIP5K1B, SMG6, RAD51C, TBC1D4, CALCR, BCAP29, USP39, MID2, EFHC1, CALR, SNRK, MCOLN1, DHH, SLC44A3, TUBA1A, RPS3, CDK2, CCDC22, CTSL, MIEN1, REST, TRAK1, KLK9, IFT172, HAPLN3, FBXW7, HAND2, IL17A, SDCBP2, HLA-DMA, NDUFA13, BMPR2, SEMA6C, EPHA8, CLDN2, HLA-DRB4, MYOC, IHH, CMKLR2, BTK, WDR5, FASTKD5, MACF1, PCDHGC5, TAC3, IL6ST, PYDC1, PIK3R6, HGSNAT, TGFBR1, SDK1, BICD2, TNFSF13B, FZD10, GRIN2C, CD27, LRRC4, PRSS37, RGS3, CYP3A4, UBE2H, FASLG, CRCP, DNPEP, BLMH, PHF5A, NRIP1, CNTN2, CYSLTR1, DSE, DNAJB6, OR13F1, NLK, HYAL2, MYO6, CTDSP2, CD8B2, GDA, CCR1, EPHA3, SLAMF1, DEFA3, RIC3, GATA6, FBXO5, SYNJ1, ITPKB, PARPBP, CX3CL1, PAK1, RRM2B, CFI, LRRC4C, CRY2, SLC2A4, RNASE7, HNRNPA1, KLKB1, CORO1C, KCNB2, ESPL1, DHX58, NOTCH1, SOX9, TTLL12, IDO1, UHMK1, EIF2A, HAVCR2, WFIKKN1, GSR, CDC6, RHOA, DCTN2, RYR2, NDUFA9, ESR2, NTF4, LPIN1, PACSIN1, H2BC3, ELP2, FOXO3, MCFD2, TRA2B, RBMX, EPN2, COMP, TNFSF4, IRGM, CYP3A43, SRF, PTPRC, CCL26, SYN1, ITGA3, METTL15, PAQR3, GOLGA2, RAB39B, TMSB4Y, WRNIP1, WNT3A, PRKAG3, DRAXIN, RFLNB, ITPRIP, RAPGEF4, SPTAN1, MCOLN2, CR1, TMPRSS6, CSNK1D, CUX1, PRDM6, SMARCA2, DDX3X, DLAT, SOCS6, PNMT, EGFR, PKIG, RAC1, ITGAM, PDCD1LG2, RIOK3, CYP46A1, SEMA3G, SMAD2, LIMK1, DCK, FLNA, HMCES, SF3B5, EHMT2, FOXS1, PPP1R10, ITGB3, HSPA1B, NOL11, PRKAR1A, SFRP1, BTC, YWHAG, HES7, RAB13, CTCF, GIPR, VAV2, ORAI1, HTD2, KIF13A, DNAJB1, TBX18, GCLC, DYNLT1, HADHB, EXT2, FRMPD4, SPTLC3, CPTP, GK5, TFAP2A, CLEC4A, PRKCZ, MTSS1, TRIM65, MYB, RRM1, MTG2, SLC1A1, ATP6V1C1, LAMB2, SYN2, FAF2, CFAP73, PIK3R1, DDX11, RGS2, TPCN2, TRIO, MAP2K2, CLNK, RSPO3, FRS2, WDR77, DCAF15, EIF1AX, ERBB2, E2F7, FGF5, GJC2, PRPF19, S1PR1, MAPK8, LRP2, PTN, MAP4K2, LILRA2, CFB, MAP3K3, NRBP2, CD44, CALM2, KRT9, FBXO40, TRIM27, CD86, SECTM1, RAP2C, PIP5K1C, DVL1, HAX1, FADD, GPBAR1, IGF2, DDR1, CASK, GUCA1ANB-GUCA1A, CCL20, SPI1, H2AC25, RFC2, RAB38, IBA57, REN, EXOSC2, DPM1, EPHX2, SNAI2, TGFBR2, VASP, PDE4B, RELN, NKX3-1, SLC25A13, WNT5A, CCDC125, CAMP, PDGFD, NUDT15, CLN3, B3GALT5, STK11, CR1L, RPS6KA3, CNNM4, GRAMD1A, RHOD, NUP62, UFL1, LHX5, CD1B, MGST1, HAAO, EIF4G1, FRK, DMPK, SELP, FLCN, UBE2V1, KLF4, UBR5, PDLIM7, EPS15, LMO1, DYRK2, CALR3, PRDX4, CXCL10, CD40, SV2C, TLR9, DEFB131B, BMP2K, CFAP46, ZMYND8, OR2V1, LZTR1, IGFBP7, KCNMB2, THRAP3, TATDN1, CALM1, EBI3, NCOA7, FXYD1, PNPT1, IQCN, IL10, LYZ, SIX1, CFTR, NPAT, GXYLT1, JAG1, MFSD2A, OPRL1, GNRHR, CCN1, MOGAT2, DCAF1, RPGR, RBP4, TBC1D10A, CRY1, DOK1, HVCN1, HOXD9, RNF144A, CEP43, DHX36, CRKL, MMP8, TRPV4, PRKDC, CASP2, PAX8, KLRC1, RNF135, IFRD1, MLEC, HRK, TBC1D14, PPP3R1, TCAF1, FRMD7, HLA-E, SUGT1, ZC3H11A, TNC, CSPP1, CTBP2, MAD2L2, STAT4, RPLP1, BLOC1S1, RDH10, H2BC9, REM1, RAB11FIP5, BMP7, NOA1, CCL16, EPHB2, HLA-DPB1, ASNS, ZBTB20, HCN4, LATS2, DISC1, DGKG, CASP3, PDK3, HLA-G, IL23A, RB1, SUN1, RIPOR2, ST6GALNAC3, FN3K, COX7A2L, TBX3, NDFIP1, GALNT11, CUTC, OR2L8, CCL19, FLRT2, CPPED1, ECM2, TREM2, SPO11, EIF2AK2, EZH2, GPR32, MFN1, TERF2, NF1, EGF, SPRED1, VPS13B, CD274, GFER, GSTM2, ZW10, SPATA13, MYH11, ITPR1, NCKAP1L, IL1A, CTNNA1, UBE2Q1, TAF11L12, GPR26, TDRD5, GFY, CADPS, NUP93, NLGN2, HTR2B, CDC73, OXSR1, KCNIP3, PFN3, TMC1, TMED3, CASR, IL33, SLC39A5, TAF1, CSRNP1, MSRA, SIAH2, ITPKA, PLEKHM1, APOL2, TBX1, INPP4A, KCNS3, TRPC7, DDX19A, DRD2, IFNA8, MAPK1, WNT11, SLC34A1, SIRPA, DDOST, TNF, FGB, PPP3CA, PRKG1, NEFL, CLDN23, HADHA, DIXDC1, PIK3CA, LMTK2, PPP2R5A, GPR148, DIAPH2, CAMK2B, DAXX, CXCL3, OR2H2, SLC13A2, SLC35B4, KDM1A, ALKBH7, TNFRSF1B, INSM2, PCYT1B, LIPE, HNRNPC, PLTP, CHI3L1, HIF1A, FBXL2, CYRIB, TAGLN3, RPS8, PURA, CLN6, KCNK16, CEP72, CNTNAP2, NFE2L2, LITAF, ZIC3, CHMP3, TBX2, ZBTB7A, GATA3, CD1C, ERI3, KCNH2, NR4A3, SLC2A9, BRSK2, SET, CLEC4E, FNBP1L, SH3PXD2A, CREB3L1, GLTP, ECE1, SERPINE2, VPREB1, CD14, CAPG, SLC2A2, WARS2, CTSZ, CHUK, PTEN, PRKACA, CPLANE2, TRIM71, FA2H, SHPK, SYTL4, SLC8A3, HECW2, SCN1A, DEDD2, PARK7, FGF13, FMR1, SEMA3C, HDAC3, SUMO2, FAM9C, METTL16, HAUS4, NME5, P2RY1, INHA, RINT1, NPM1, ECT2, COL18A1, CASP10, EIF5B, DDX20, SPOCK1, EEF2K, PFKFB3, DNAH7, ELAVL4, LAMTOR1, OR4C13, SRPX2, PRUNE1, TSC1, GBP1, GLRB, DPY19L1, GAS1, HLTF, NCOR2, COL4A6, ISL1, FGF8, TRIM37, FUS, STIL, NCAPH2, NLRP6, THRA, JUN, LGALS2, PEG10, MGAT4C, CATSPERT, CC2D2A, NEDD9, GPR4, THBS1, LIMCH1, PGR, BCAN, ERC1, SIN3A, TRIM31, SLC15A4, SLC39A8, RFPL4AL1, FER, SRC, CITED1, TGFBR3, TYW1, PPP2R3A, SP100, KATNA1, IKBKG, SEC61B, GZMB, CNTN1, IL6, CRLS1, PPARGC1A, FOXA2, STAT2, PTPRM, USP47, CIDEA

Column: peerj-13-20467-s006.xlsx-c5_go_v2023_2_Hs_symbols-Unnamed_192
Genes (881): KL, ST14, FIS1, MAP3K4, PYDC2, GPER1, NCOR1, KAT14, GLA, ATP5F1A, PRR5L, TNFAIP6, RAD51D, ITPR2, TMEM109, RBMX2, PPP1R35, MTHFS, CTDSPL, CFD, ERC1, CTNNB1, EFEMP1, CALCRL, LILRB1, SCN3B, SYNGR3, CD1D, IRAK2, MSTN, WNT3, HLA-G, TNFSF18, IL23R, TRPM4, PCSK9, CNGA1, SYNJ2, SSH1, FIP1L1, CORO1B, BDH2, GATA3, HRURF, GSK3A, BLOC1S2, CCNA2, PRKN, MGAT4D, NAA10, TMC2, BTN2A2, HPN, SLC5A5, RSPO4, LMX1A, SRMS, PRKCD, CTNNBIP1, RRN3, JUNB, MAPK3, SVOP, RPS15, ATP8B1, MKRN2, DUSP1, MYOZ1, MSH2, KIF14, IRS1, KCNE2, CLDN7, MRC1, HAUS5, EIF2AK3, NFATC4, CX3CR1, PCDHA7, DVL1, PFN4, TNFRSF21, CFAP206, HLA-DMA, TNFSF11, CTIF, ENTPD1, RGS4, PFKFB4, CHMP4A, PIK3R1, SYN2, PIK3CB, CUL1, SMG7, DPM2, E2F1, ASPDH, SEMA4A, CLOCK, TNFAIP3, FCGR2B, CYP3A7, POGLUT2, UQCRC2, OGT, DNAJC15, TMED7, MYC, INSR, SYNGR1, SEMA3D, F2R, MRGPRX2, SPATA2, KNG1, CPQ, HDAC10, MOAP1, GLUL, FGF2, RAB38, CREB3L2, NAMPT, GK2, G6PD, GMPS, CD28, PCGF2, HAP1, TACR1, PANK1, DDIT4, CD9, PATZ1, HINFP, VEGFD, EMILIN1, S100A1, CAP2, GSK3B, STAM, TMEM108, RHOD, PFDN6, CD300LG, TMPRSS7, CCDC120, H2BC4, JCHAIN, INPP5K, PNPO, ZMIZ1, TATDN2, SFRP2, SLC13A3, SMARCD1, SEC61G, CLDN20, CRYZL2P-SEC16B, NXT2, COL27A1, PROM1, JAM2, LMOD1, TF, CAMK2D, PHB2, CD300LF, CDC42, PARK7, ITGB5, NCSTN, NOLC1, CYP4A11, ICE1, NDUFA2, HEY1, SYT11, WNT10B, ST3GAL5, HDAC3, TCAP, IGF1R, DLG1, RAB12, NLGN2, SLC25A23, FAM3A, PDPN, CXCL5, FER, GSTM3, PLCE1, WEE2, INPP4B, DOK2, VPREB3, UNC5CL, IFT20, CITED2, USP36, DUOX2, RFX3, CASR, CNBD2, FOXA3, RRM2, CCL11, TFE3, CASP3, SPTB, NDUFAB1, HTR1B, SPRED2, GARNL3, PAXIP1, CD2AP, MRTFB, MR1, SMAD3, STK36, SIGMAR1, GPR171, NKG7, HES1, PIK3R2, HNRNPA2B1, ZWILCH, PPP1R1B, ITGB1, RAB43, RAB31, SPTY2D1, PKD2, RP2, MCOLN2, SIRPB1, FSCN1, DEPDC1, IL7, SUN2, STAT3, DCAF16, CXXC1, GRIN2D, EIF6, STIM1, WLS, VPS35, YAP1, DRD4, F3, HAT1, RGS2, MYO3A, DLC1, OSR2, PDGFRB, NOTCH2, SLC1A2, TRMT2A, HYKK, EIF1AY, NANOS1, CD34, CEP76, LHX6, CFAP47, STOX1, ROPN1L, FLOT1, DNAH2, NTRK1, RIPK3, FERMT2, POLR3C, CTBP2, UGT2B10, CFAP74, CEACAM1, KHDC3L, TRH, GDI1, CRY2, EIF2AK1, NDC80, SVIP, HNRNPUL1, PDE4D, GALR1, LRRC4B, PTN, TCF7L2, CARD9, CYB5A, EMP2, BCKDK, FAM107A, HLA-DRB5, FOXF1, CCR7, FOXN2, LMO2, CYP11B2, KRTAP5-9, GLTPD2, ZC3H11B, MCM6, REN, CSNK1E, PPARGC1A, PI3, FGF9, CCN3, NR5A1, RHOA, XRCC5, METTL3, LILRB2, TPRG1L, LIMK1, BMP4, RARB, SKAP1, TH, SLURP1, CCL21, TNF, RFC3, OR2I1, RAB3A, IGF2R, PAK5, CPA3, CHMP5, UCN3, OR2M2, JAK2, DYRK3, THAP1, PPP2R3B, GPR27, MAP2K7, KCNMB3, NFKB1, DPY19L2, SLC40A1, POLA2, DSCAM, CALR, NEURL1, IFNG, CDC14B, BIN1, TBC1D10B, MAPRE3, IFNAR1, CAMLG, CR2, CCL17, DAB2IP, FUBP3, CALM3, TTLL12, FGF6, NLGN3, PKD1, RHBG, TRAF6, FHOD1, KCNA1, ZDHHC7, C3AR1, SMARCA4, GFI1, PDK2, IVL, DENND4C, MID1IP1, GK, RACK1, DMXL1, PPP2R5C, VKORC1, CCDC22, CIB1, WFIKKN2, IFNA2, LGALS9, TBX4, ELP3, TYW1B, HDAC5, INHBA, CD151, CATSPER3, DIP2A, ERBIN, PAX6, EPS15, ELAVL4, HLA-F, TBC1D10A, CRABP1, KCNIP2, PIP5K1C, FRZB, TLR9, GRM5, LRRC32, NOL6, SRCAP, GPX1, PLXNA1, DDX3X, RIN2, HTR2C, TTBK1, DNASE1L2, PCGF3, PRKAR2A, CLEC14A, PMEL, REST, PDCD4, CAPRIN1, RPL13A, YWHAG, CADPS2, DHX8, SAV1, HLA-DMB, NCAPH, NR4A1, PAQR3, KCNT1, SHOX2, UGT1A1, GXYLT2, SEC61B, NME5, CAPZA3, RASA1, PPM1B, BAX, NECTIN2, SMYD4, ROCK2, KCNK17, ZC3H12A, PRKAR1A, NUCKS1, PMS2, DLD, XBP1, TSKU, TLN1, MDM2, SF3B6, PIP5KL1, TRAK2, HNRNPD, ZNF622, OAZ3, SIGLEC15, TGFB3, FFAR4, P2RX4, OSBP, KLRC2, CSPP1, SPOCK2, SLC23A2, OR13G1, PTPRC, IGFBPL1, GJC3, LPAR6, EGFR, ZNF365, RBBP8, PAF1, CFP, SEPTIN12, CAMK1D, DCX, MAIP1, NSF, THRB, CDK2AP1, SYK, JUP, NDUFS8, TAX1BP3, SERPINE1, COX18, MYD88, ST6GALNAC4, GJD3, PNPLA1, SPTSSA, CATSPER1, TCIRG1, OPRM1, PI4KB, OR4C15, ATP6V1D, LRRC7, TSPAN32, WAC, CSTPP1, MAPKAPK2, ST8SIA4, MTAP, PRMT1, SORL1, MCTP1, ESRRB, H2BC1, RPUSD1, PAX2, CHAD, IL12A, DNAJC30, MOS, IL12RB1, TXNDC9, EDN1, CSF2, LPCAT3, PIK3R3, DCTD, CIC, HCK, MATN3, PNLIP, DDR2, FECH, HCRT, KCNAB1, GORASP1, TSSK4, DMAC2L, PTAFR, COX7B, ELK1, THBS2, NCF1, TUBB3, FGF10, ZFYVE28, ILDR1, DEK, FAM8A1, PPP4C, GPM6A, MYH13, CRKL, TRDN, CSTA, ING2, DYNLT2, RPLP2, HLA-DQA1, MTREX, IL1B, RAC2, CASQ2, LPIN2, TAF11L13, KAT2B, NOBOX, DGKH, CLNS1A, EFNB1, TBC1D14, FANCA, G3BP1, EPHA7, HMCES, PPP1CC, CPT2, TMEM102, CYTL1, NUSAP1, SEMA3A, ERC2, NHERF4, SPHK1, TREM2, HAPLN4, ZNF207, CDC6, TIMELESS, RNF19B, TNFSF13, IRF9, GBA1, UBE3A, ERBB2, SLC44A4, LYZL4, IHO1, SIX4, CHIT1, LNPEP, POU4F2, FLT4, HBEGF, FAAH, KCNC1, CNTN2, CDK5, POMT2, SLC38A1, SLC37A4, E2F8, CD3E, LRP4, PNP, FOXP3, MAGEA2, MNS1, EIF4A3, RAB19, SRC, CLDN24, CENPF, SNCA, DSEL, STYXL1, PARD6A, IL34, SUMO3, SOX11, CDC73, FBN1, RASSF9, ROCK1, RPS6KB1, DEFB132, DCLRE1C, KASH5, ITGB2, TMEM119, P2RY2, SLC30A1, EXOSC10, CDCA2, CLEC4G, FXYD2, CCDC47, CUX2, SLC39A6, MICB, SLC4A8, BMPER, PRMT3, KCNIP4, ITGA4, RNF139, ICMT, SLC24A1, SH2D3C, SMARCB1, IL6R, TRIM27, FOXC2, ST8SIA2, FLRT3, FSTL4, TNS2, UBA6, CTTN, KIF2B, GRAMD1B, BTG2, TOP2B, FXR1, CDC42EP5, CLN5, CCL2, POLR2G, DCUN1D2, SERPINF2, DNM2, LCMT1, JAM3, CHRNA7, TRIB1, PTH, COL2A1, EPRS1, CNTN4, LIMCH1, RHOC, HIP1, CER1, HAND1, PRDM7, RPGRIP1, SASH3, CRACR2A, NKAP, CNR1, NOX1, GJB6, PIK3CA, ERN1, CTNNA1, KLRC4-KLRK1, IKZF1, TOX, PAPPA, CACHD1, MDN1, FCGR3A, GDF15, KATNB1, MOGAT3, HMGB1, NTN1, RBP4, MYO10, MAPT, SLC39A13, ESRRA, GRM6, PKM, PRNP, RNF144B, PCK2, PCOLCE, UBE2J1, CSF3, CDC5L, ZNF366, PYCARD, NUPR1, CNGB1, FNIP1, TCAF2, USP4, NLRP9, EPHA4, FRMD7, ULK1, RAPGEF5, MAEA, CD74, TTC5, DHX36, SPEF1, TBX2, LRRC27, MUC21, RELN, GLRX2, PENK, NEDD4, L1CAM, GYG1, FTO, LAMTOR2, CREBBP, MAP3K8, STAT6, LDB2, ALOX12, FYN, HACD1, ILK, CEP85, VAMP8, DDX19B, RFLNA, BLCAP, CD6, GNPAT, DIMT1, PTPRM, ITGA6, SPI1, BPGM, NOTCH1, LAMC1, APOL4, COL5A2, DDX1, EXOC8, GP1BA, MT-ATP6, PSRC1, DHX9, NRDE2, CFAP157, MCOLN3, LILRA5, SLAMF1, PLAU, SEMA6D, TRIM39, PRDX5, TEX12, SIRT4, F13A1, DRD3, UMODL1, CORO1A, SLC9A1, OR2V2, INSIG2, CASP8, PDK4, NF2, GAS6, B3GALT6, SPINK2, SLC2A5, RIOX2, IMP3, CCDC102B, MEIS1, HSD17B10, EPHB2, SLC25A2, TRIM34, MTCL1, BCAP31, TOGARAM1, JADE1, PSEN1, PLA2G6, CYP3A5, EXOSC3, NOG, CAPN10, PSMD14, LIPA, PCYT2, TMOD3, CLEC4D, CRTAP, RAD17, TAF10, USP50, SLAMF8, WDR4, GDPD2, EML3, PROX1, EDNRA, TYK2, VPS16, ZDHHC12, WNT7A, IFI16, CTHRC1, MMRN1, CYSLTR1, PRKD1, DBX1, FNDC3A, IL17RA, CCR2, DPEP1, CASP8AP2, CD1C, WASHC2C, CEP290, EDIL3, NPS, DDX21, LOX, TCF21, KLKB1, SLC16A1, CHORDC1, BTK, WDTC1

Column: peerj-13-20467-s006.xlsx-c5_go_v2023_2_Hs_symbols-Unnamed_193
Genes (875): PRKCA, ZNF655, NOS1, DONSON, TMEM120A, SLC44A5, TRAPPC1, RAF1, CYP4A22, CATSPERZ, CCR3, LHX8, SLC30A8, ATP5F1B, ERBB4, HDAC7, MMP12, FBN2, ITGB6, GDF2, XCL1, TMEM161B, TWF2, HSH2D, DCAF17, SHTN1, GNPAT, TEK, TRH, TRMT2B, FOLR1, REST, CD36, BCL6, GK2, CCN4, CLDN18, LGALS1, CFAP52, POLR3D, UMPS, PARK7, FYN, DTNBP1, PPIF, DGKI, RAB39A, LRRC10, LIMK1, KCNMB4, EPS15L1, MGAT5, RAD50, DYNLT3, JAK3, HNRNPU, CD74, IFNB1, PPP2R3C, GPER1, LPCAT3, MYO1C, H2BC6, HAX1, FANCG, FXYD3, CHI3L1, IZUMO1, BLOC1S3, OAZ1, HAND2, TERF1, TBC1D15, ITPR3, NLRP3, POLR1A, PRKAR2B, JMJD6, WNT10B, CDCA8, PLEKHA1, GRIN3A, ROMO1, INPP5A, GLB1, GFRAL, ROCK2, DNASE1L3, MON1A, CLEC4E, SEMA4D, VAMP2, KDM1A, TRPM2, FOSL2, CFLAR, UGT2B11, LUC7L, CFH, CSMD1, LMOD1, UNC5C, STC1, CRYAB, SIRPG, ZMIZ1, SYN3, RHEX, HDAC6, PRDX6, SEL1L, SLC9A2, FSTL4, DAAM1, ATP6V1E1, CAPN2, DNAAF19, C5, PTPN11, RAB3B, EFEMP1, NDUFA3, FOXD3, CD1D, PPARD, KCNAB2, DBX2, TSC1, FXYD2, NLRX1, BMP6, IFNAR2, TBC1D10B, ENTPD4, MDK, COX8A, CSK, SERPING1, CREG1, TMOD4, URB2, MSX1, GJD2, HLA-DQA2, PSEN2, MYO3B, PCDHA8, RPTOR, PHB1, RRH, NECTIN3, VMA12, HSP90AA1, SEC24B, NEDD9, CXCL12, INPP5E, GAPVD1, SYNGR2, CNR1, PDCD4, SLC5A6, WBP4, GLI1, CATSPER4, NF1, TGFB1, HAUS6, NOTCH1, PMAIP1, BPHL, CLCN3, RICTOR, INCENP, SPTSSB, FST, DIP2B, GMNC, TENM1, PPM1N, CGAS, PAQR7, GRAMD1C, CD93, PPIP5K1, ITGB1BP1, FYCO1, VAPA, CALR, WDR6, RAB6A, MICAL1, CDC7, VSTM4, CDH1, SWAP70, PLRG1, CORO1B, EIF2AK2, DCTPP1, TAF1, HTR2A, CD86, NR5A2, DCP1A, KCNA5, PRAP1, OR2W1, IARS2, UQCRFS1, TFRC, RFC4, BCAS3, GRHL3, TBC1D10C, ST6GALNAC5, CENPH, LPXN, ECM1, OR2M3, CHP1, DNAJC19, RTN4R, TEX14, HLA-DMB, CCL18, ATP8B2, TMEM161A, CEP295, TIPE2, SLC7A10, CAMK1, CNOT9, UBXN8, NDUFAF1, DIS3, NOTCH2, PPP4R1, PDPK1, MYOZ2, PPP1R12A, FAAH2, LIF, RGS4, SEC62, FKBP1B, ZWINT, PECAM1, HSPB1, VPS33B, XRN1, PIP4P2, PABPN1, RAB8A, P2RY12, MYD88, OR2J1, DLGAP5, LILRB2, FLNA, UBE2J2, MCTP2, SLC16A10, FOXB1, FUZ, CSRP1, PI3, MAPK8, SPN, PIK3R2, SCIMP, SLC39A12, SMPD3, NNAT, FERMT1, KCNT2, RHOF, TCF15, PRKDC, IL13, FGF2, DROSHA, TLN2, MYOC, IGFBP5, SPOCK3, TUT4, HCK, CALHM1, PNKP, ING2, MYADM, TAF1L, NMUR1, RTKN2, KIF2C, GBA3, TACC1, LRP2, WASL, EIF1B, HNRNPR, LIMD2, IL7R, PPP3CA, LGI1, PICALM, MSR1, EFNB2, CSF1, CTSC, NCAPH2, IL17RC, RPGRIP1L, DACT1, DLG1, GP2, PSMD9, NOC2L, SLC9A1, ERFE, ITGB1, EZH2, HMHB1, NKX2-3, SUMO4, FANCA, CPLANE2, EMB, PRR4, KARS1, NDUFV1, FANCD2, CXCL1, CACNA1A, MTUS1, CRISP3, CDC14C, TRPM4, LGR4, ST3GAL6, DMXL2, RHOU, APOL5, SH3RF1, FOXN3, DHCR24, ESRRB, RAB13, CTNNA2, XBP1, HORMAD1, SIRT1, DPEP2, HNRNPAB, SLC41A1, RPGR, PKD2L1, KCNJ11, PRKAR1A, PCSK9, CHMP6, TNF, POU3F2, RRAS2, NODAL, CORO1A, E4F1, GPR158, NCOR2, ILDR2, NOL8, KCNC2, SPP1, KCNE3, TTC12, TAF11L14, MATN4, KCNJ12, OLFM1, PAGR1, ZFP36, SLC1A3, ELAC1, PLXNA2, SMARCC1, MCM7, F13B, SLC23A2, IER3IP1, SLC11A1, STIL, IVNS1ABP, LRRTM2, MAFF, FXR1, RUVBL2, E2F1, PIK3CB, ULK2, PRDM8, TNFSF4, GIP, PNPLA2, RNF146, LTBP1, NDRG4, PTK2B, EFNA3, CPB2, GSK3B, NONO, LDB1, OS9, SYBU, STX3, PDK4, ENTPD2, SLC25A21, HBEGF, RGS5, METTL16, CDK2AP2, KCNJ1, DNAH5, IL15, RETSAT, MEIS2, SLC39A14, FEM1B, SLC7A5, GLUL, BECN1, DAB2, ROCK1, EFCAB7, EFEMP2, PRKN, INPP5D, PCM1, EIF4E, PYDC5, RAPGEF6, EDN2, CD28, DDRGK1, DHRS7B, TOP2B, SMYD5, DUSP10, CCDC3, IL2RA, ZNF675, TRARG1, NTRK2, SPI1, DTYMK, S100A7, SLC13A4, CASP8, HDAC9, SYNGR4, LYZL6, SCN10A, IPO4, HEXIM1, TWSG1, SYT12, PCYT1B, RHOB, HIP1R, RBL1, RPUSD2, SRC, SFSWAP, MRC2, CD34, BMPR1A, IFT22, SLC25A46, NCF2, TGFBR2, CSTB, KLRD1, P2RX7, TMF1, GSTM4, FGFBP3, RAB1A, CHRNB4, EML2, CAMK2A, KLRC3, NOD2, PTPN22, ALOX12B, SPTBN1, URI1, SESTD1, BCL3, ZMPSTE24, FTO, STXBP4, PIP5KL1, CEP78, CCDC66, NSUN2, CCT2, DBF4B, EDN3, DYSF, NSG1, OXER1, CXXC4, TNFRSF4, HECTD1, DDX21, GAK, KIT, SNUPN, TMPRSS9, OBSL1, CLPX, PDE4B, EXOSC6, VSTM5, HMOX1, EIF3G, ZP3, PSEN1, DIAPH2, LRP1, CFAP206, DOCK7, FBXL22, CXCL6, DGKD, CYB5B, G3BP2, CUL2, NCAPG2, KCNK18, SRF, CDK5R1, SMARCD2, HFE, CYP46A1, WNK4, CDC6, CANX, MFAP1, HLX, CLCN1, HEY2, UMOD, ZNF451, NEUROD2, KCNAB1, KAT2A, CEACAM6, CCNB1, FGF3, VCP, CLDN22, DDX3X, HDAC4, ERGIC3, TMEM266, BTRC, GAA, LGMN, KIF18A, GYG2, BIN2, MAF, PCID2, SEMA4B, CFAP77, GSTM2, NPM1, CPD, CLASP1, DEPDC1, OSM, CTNNA1, EML4, PDCD10, PRRT2, RHOC, JRK, STAG3, CREBBP, SUPT6H, MAP3K12, MYH14, JPH2, EYA1, PDGFA, LMO3, MAPT, FGF13, FUS, PCLO, MGARP, DCSTAMP, RAD21, OR13H1, CAPN1, FHOD3, CRCP, GM2A, CALB1, PRKCQ, CAV1, KAT2B, STAU2, IL6ST, MBD1, KRTAP6-1, RHCG, MTOR, RP2, MAPKAPK3, MEIS3, CLN6, IL17RB, RAB6C, SPINK5, TP63, PTPRK, TATDN3, MAJIN, PCGF5, STPG4, THBS1, EPHA7, POGLUT3, CCL22, CFAP210, GPNMB, CSNK2A1, RAC1, TBX5, MARCHF6, IRAK3, CCL13, TCF23, UCP2, IKZF3, NRP1, KRT1, GOT1, IFIH1, IGL, GATA4, GLI2, RBMXL1, FGFR1, B3GALT9, PRMT3, MYBBP1A, SLC4A9, OTOP1, DCUN1D3, BCL2, CD1E, RAD54B, YWHAH, RRAGA, OR4C16, PFAS, GDA, MT-ND4, CCKBR, RPS19, PLAUR, CD4, PKN1, GBX2, SRPK1, CCNF, GPR3, HACD2, RFLNB, PIK3R3, XPO1, CATSPER2, CNGA2, CDCA5, GPR179, ESPN, GHRHR, WNT3A, CDC73, STAC, LRRC4, CLDN25, EN1, DERL1, RALB, HLA-E, RS1, TRIB2, UCHL1, HTR3A, TLR2, MLXIPL, DOK3, PBK, PGAM5, DFFA, SPO11, RASAL1, NANOS2, CNTN5, FLT1, EPHA8, KLRK1, CYP4A11, TRIM44, F2RL1, EXOSC5, FCN1, DUOXA1, CCL21, ELP4, MNDA, PRRX1, TBX3, HLA-DOA, PACRG, PGBD5, ZGPAT, PLA2R1, CTNNB1, UNC13B, GATA1, FGF20, SLC39A8, CASP8AP2, DHX9, CSN2, CUBN, TMEM201, PRNP, ITGA8, GPR33, HLA-G, ONECUT1, SLC8B1, CTNS, CARTPT, WASHC3, TWIST1, CHMP4B, CYP3A7, GRM6, NUP153, SLAMF1, DPM3, TRPV6, BTN3A1, IL12B, INPPL1, KLF15, PCOLCE2, LPIN3, SYN1, MCOLN3, PIF1, PRKAG1, SEMA3E, PFN1, HMGA2, CAPZB, STAT4, PROX1, LMOD2, MCU, CNTN3, BPNT1, SFRP4, FMN2, EPHB4, FAP, CLU, CITED1, F2R, SLC31A1, SCN5A, MTLN, IDS, TP53, TRIM38, ERN2, CTAG2, TFE3, PDE5A, CD47, CREB3L3, LILRB4, SPRED3, HS6ST1, SPHK2, RPS10, FUNDC2, CAMK2G, PCK1, CAPRIN2, STAU1, FOXF2, KCNB1, IMP4, LRRC4C, OPTN, MTBP, NEUROG1, BLID, TRPA1, YTHDF2, RAMP3, MTHFD1, TCF3, MYH9, NPR1, FGA, RGN, GNA12, DENND5A, RARG, ZDHHC15, RNF41, POMC, DMAC2L, CLIC4, COL3A1, NR2E3, MAP3K5, USP44, IL4, RHPN1, SPRED1, KCNH1, CHP2, SLC30A7, CLEC7A, MAGEA2B, SMARCB1, DDX20, ASS1, NGF, IGSF9, TMEM131L, STIM2, ZC3H3, TRAT1, MLYCD, IK, CRABP2, RAC3, PLEKHG1, SEMA7A, TPPP, INSC, MYO5B, MPPE1, HAS2, COL6A1, FGF7, RHAG, BTK, TYRO3, PIN1, GTF2B, GPC4

Column: peerj-13-20467-s006.xlsx-c5_go_v2023_2_Hs_symbols-Unnamed_194
Genes (861): CNR1, G3BP1, LGR5, LRP6, KLHDC2, HMGCS2, MMP26, EBP, CNBP, MVP, CHRNA10, TRMT44, CFHR1, UBASH3B, PLEKHG2, INTS1, OR2W3, ZAR1, DRD1, USP2, MATR3, C14orf39, BLOC1S2, HSPA2, CRK, PRKCG, COXFA4, HSPA1A, SOX11, CCL23, GATA2, FGF7, PLA2G5, TDP1, FZD3, FLOT1, LACRT, JAZF1, EFNA4, PER2, PARK7, SETD1A, SYNGR3, HLA-DOB, PLD1, SLC25A47, RPS6KB1, SYNE2, PIK3CD, RBL2, RGMA, CLIP1, HDAC7, HNRNPU, KITLG, PAQR8, SCAP, BIN3, CPTP, LOX, FASLG, HMGB1, MARK4, CRHBP, ATAD1, SUDS3, KAT5, DGUOK, SYNPR, PISD, HES1, CSRP2, NEUROD1, WDR83, CHMP7, RAPGEFL1, PRDM7, XCL1, HES5, KRTAP6-2, CFAP221, NLRP3, PRXL2B, CH25H, GSTO1, SH2B3, F3, P2RY1, NR2F6, TAF1, TSC1, MYO1D, CD4, SLC3A2, LMLN, CORO1C, GRIA1, RAB15, F2RL3, IBA57, ZDHHC2, GPX1, TPM1, SRSF1, IL17RA, RAB3C, CASP1, OR4C3, RAD54L, CNTN6, CLMP, VEGFA, NOL9, SPRY1, DTX1, SRCAP, GPR137, PSENEN, DLG2, CCR1, PTCD2, SAV1, GAL, RAD21L1, CSF1R, FGF21, MAFA, PIAS4, H2BC7, RNASEL, ROCK2, ZC4H2, NOS2, RHEB, KCNB1, URAD, COL4A1, EVPL, BCL9, CEP295NL, PNPLA3, PRDM16, PTPN6, SNCA, INPP5J, OAZ2, DICER1, SMARCC2, KCNH1, PIK3R6, IL17A, RAB26, EPHB4, TBC1D20, ERBB2, C5AR1, GATA5, HSD17B10, TUNAR, PTPRZ1, EFCAB9, ZER1, NAF1, SLC39A12, EPHB2, IRAK4, PARP14, KCNU1, MPO, CTSD, SLC30A8, GIPR, NRAS, MMUT, PPARG, SMAD3, SEMA3F, GRIN3B, HLA-DOA, CCNB2, SMARCD3, S100G, GRM7, PDCD4, WASHC5, CUEDC2, PIGT, ZNF830, CYP46A1, TAFA5, NAA80, HFE, RPL28, SPP2, DRP2, NF2, MAPK9, DAB1, OSTN, PLA2G1B, NFATC4, MTRR, GOT2, UBE2K, SEMA4C, CORO1B, TMEM37, PARD6A, CEMIP, RHPN2, GRAP, EFNB3, KIF1A, ATPSCKMT, GK5, PNN, DPEP3, ZNF541, VPS28, NECTIN4, SLC9A6, WLS, ESRRA, ORMDL3, SMARCC1, KCNA1, LPL, PRKCQ, NANOS3, SCN8A, NOTCH2, CTNNA2, DDX49, NPRL2, CDC7, GJD3, TBC1D12, LIPC, SACS, GPER1, RIPK2, SYN2, IQGAP1, CSNK1E, CUL3, CAMK1D, CCL14, UMODL1, TBC1D10C, SLC51A, THBS4, INPP5F, CHRNA7, HSCB, ERLEC1, SLC9A1, SEZ6, PF4, B3GAT1, SLC13A5, RBMXL2, RPUSD4, POMGNT1, DNAJC30, RGS6, DKC1, CD80, IL1A, STAC2, ATP5F1D, CYP4F12, WNT5A, CARMIL1, PDPK1, COX11, MAPK8IP1, PXN, PPIP5K2, CLDN5, UGT2B15, TRPM4, UGT1A1, EIF3A, ULK3, MON1B, NPM2, PPP1CA, MTHFD2L, DGKK, TAF11L2, TCF21, RAD51, CLECL1, RHOU, HCFC1, RAC1, DDX21, CD207, TPPP2, TCF7, NOL3, BCAT2, SGK3, TRPV1, TPBG, CYP4F22, FOXB2, MAP3K6, SYT2, NCBP3, FUZ, EP300, FANCD2, HLA-DQB1, DPCD, NAT10, HBB, TNP1, YARS1, SLC18A2, NR6A1, CDCA8, TRIB3, NCAN, HAUS7, CKAP4, EDNRB, CRIPTO, GDNF, CALB2, CD247, NF1, GPR183, FKBP4, IGSF3, PDCD2, GPAA1, DDI2, SEC63, PYHIN1, FGFR4, CXCL10, PHB1, C3, IZUMO1R, OTX1, TGFB1, ZPBP2, PRKCD, PRKAR1B, RAB7B, NCF4, TMEM38A, CTR9, BLOC1S4, CCL3, ROMO1, HTR3B, DUSP12, DCAF6, SLC4A2, POLR3E, KCNJ14, LMOD1, RAP1A, NOS1AP, MUC1, RBM4, KCNJ10, CLASP2, MYLK4, TNFRSF1A, NOX4, PDGFB, CLDN19, CD36, NDUFB1, CD63, PCSK6, USP26, SLC9A3, HTR3A, ITGB3, GNAI2, FOXN4, RAB1B, HOXA13, DDX3X, CBY1, FBXL12, PPP2R5A, TLR2, RFX3, ST6GAL1, ZNF675, DLD, DOK4, DEPDC1B, CAPZB, GMIP, EFEMP2, ALOX15, PID1, PGK1, CFAP276, MYOC, SPN, FOXL2, KDM4A, TFEB, FAM107A, CDC73, KCNMB2, CDK4, SERPINB4, PALM, SLC39A14, EFNA1, LRRC27, SIX1, DPY19L3, KLHL25, HINT1, OAS1, PTPRC, SH3RF2, TACC2, CYP4B1, ELP5, TOP2B, PRKAG2, KIF3A, CLEC4M, EXOSC7, PTGS2, MFF, NIPBL, HERC1, SWAP70, IPO5, CD2, CDC16, LMO4, IL2, PCNA, DHRS2, CYB5R3, GPS2, XK, BTN3A2, CAPN3, MAFG, LITAF, HPRT1, MAFF, HNRNPD, HECTD3, RARRES2, STIMATE, LMOD2, CLDN23, DOT1L, CXXC5, USP17L2, CHRM1, NUDT12, SEL1L2, INCENP, PRMT7, SLIT1, TEAD3, FOXM1, VPS11, FGF6, TP53BP1, SLAMF8, SLFN14, SKIL, CCR7, CD300LF, CHMP6, EPB41L3, USP50, TNFRSF9, LTBP2, CTNNB1, LIMK1, CEP83, SPIN1, GORAB, JUP, PDZRN3, PHF11, TCAP, GZMB, NUBP1, HBS1L, EYA2, EPS8L1, LMOD3, CPE, SUV39H1, HEYL, IL5, ZBTB1, CGNL1, BMX, SCG2, PLXNA3, CFAP90, LEP, S100A12, UNC80, USP15, CXCL16, EIF4A2, FGF23, FOLR2, RS1, CLTRN, CAMK2D, SMG1, RBP4, ENSA, IRF1, FYN, SLC16A11, CD40, CNGA3, LYN, SLC1A4, GABARAP, ST6GALNAC6, LMX1A, LPAR1, FGB, TMBIM4, CDC14B, TUT7, GLB1L, CCL19, EBF1, KCNB2, CITED2, KCNAB3, GTF2H2, FERMT2, ETS1, TMEM150C, OR13J1, NUPR1, ELANE, DMC1, NDUFV2, PLCB1, DUSP10, CDH3, CCK, PON1, ELAC2, TAB1, APP, SLC38A1, CARD9, FXR1, INPP5B, FXR2, SLK, PSEN2, PCDHA9, GDF5, CENPI, GPC4, ATP6V1F, GPBAR1, CCDC120, MEF2C, CLDN3, MGAT5B, MEAF6, METTL25B, KNG1, CALY, MELTF, FGA, HELLS, USP3, SLC5A1, ISCU, MTPAP, CTSH, NMUR2, UNC5C, CFAP53, PPP5C, CDK5R2, MAVS, PTPN11, PICK1, KLRK1, ILK, KAT2B, BMPR2, ROBO2, CSNK2A2, GLI2, RTN4RL1, MARK2, GBA2, NPR2, VDR, MDFI, OR2J2, PDGFRA, INPP5K, EIF2A, NTRK1, CAND1, ENTPD3, SCN1A, IFT54, OFD1, SPOUT1, PFN2, RGCC, TAF9, TMEM201, LILRB1, GJB6, TNFSF18, CDH5, ERCC5, GYS1, SRPX, CATSPER3, GPR31, COLEC12, RAB3A, PRSS12, VPS50, CATSPERB, YJEFN3, PIN1, TEX15, TYRP1, RUFY3, CSN3, DCP1B, MYRF, HNRNPC, DDX1, CAV2, RETN, KCNQ3, FGFR2, NMB, CAPN1, BCR, ENTPD6, LTF, TPP1, EFHB, GLI3, OR2M4, MEIS3, PLCG2, SFRP5, ETF1, OSMR, KCNC3, MIF, CDH1, LRRC4B, DFFB, STX18, SUPT3H, FCN2, CACNA1B, EIF4ENIF1, ZNF366, RAF1, RSPH1, ITGB7, TTC21A, PMEPA1, BCL2A1, HIF1A, INHA, CTDP1, CCDC88C, TSC2, ZFP36, EIF2AK3, MCF2, CASQ2, SLAMF1, HLA-E, CRB2, FXN, MYH2, TYMS, FZR1, FABP1, MTM1, NKX3-1, STAT5A, FOXE1, ONECUT2, TYSND1, STRN, CTNS, PCK1, F5, CYB5R4, KLRC4, NFKBIZ, TGFA, NSMCE3, NOTUM, RHOH, FBXL3, NRP2, PGP, RNF148, GAB2, FIGNL1, CALHM2, CXCL8, FOXA1, DEFB134, RFC5, RPE65, DNLZ, BPNT1, DIS3L2, EZR, IL10, POM121, PDE8B, STAU2, E2F7, MYO1B, CASP9, TRAPPC10, CAMK2N1, CNTN4, RDX, SELE, LRP5, SPOCK1, DLG5, ZFYVE16, ESRRG, MT-ND5, PRLR, DCXR, TRPC1, DNER, JUNB, SRC, SYNDIG1, DYTN, CDH11, TNFRSF11A, POU3F3, PSEN1, PRDX4, CRYM, BPNT2, FXYD4, CPLX1, INF2, MCUB, CD44, SMPD3, DAG1, PRNP, ITGAV, MAPK1, GARNL3, IDUA, PINLYP, CCL1, NDC1, CD99L2, SRPK2, KCNK2, FBXO31, HHLA2, SLC5A7, NFKBIA, SPTBN2, ITGB1BP1, DNAAF1, DCAF4, LRRC7, RHOA, THPO, FBXL15, HEXA, EDN3, CLN8, DEK, IFNB1, LRRTM3, SERPINE2, FXYD1, TNFAIP1, ZNF692, PBRM1, MYPN, MMP14, DHH, IFT25, SHQ1, EPHB1, DGKQ, CREB3L4, TAT, PRKN, PRDM9, GHSR, FMR1, HLA-G, KCNE4, POLG2, GPHN, RPL30, GDF11, INPP5D, PMM1, DNAH7, NAGK, GRK1, RRBP1, DCUN1D4, IL2RG, RYR1, MAP3K7, CLCN5, PSMD10, DAB2IP, SUSD2, TBC1D16, FGF8, KANK1, BMP8A, CYP21A2, LIMCH1, MTUS2, CNR2, PRKG1, SEMA3C, NDEL1, IFNG, PDCD6, CREG1, TRIM5, DBP, TGM2, KCNJ2
